Paper: PMC2871261
Source: Rummagene, which extracts columns of genes from supplementary tables. Genes are given as human symbols even where the study used another organism, and not in the table's order.

Column: 1471-2156-11-25.nxml--Gene
Caption: Five different types of ASE were looked for in the **4**  The ASE pattern of genes reaching statistical significance (Illumina Assay)DLK1ZNF331H19PHACTR2PEG10PEG3PLAGL1TJP2SNAP29IGF2ASUBE2V1CD151FMNL2XRRA1CDK2AP1VPS11TFRCC14orf130TCF21ITGB3MESTNOTCH4CASTSCARB1TCF20NCOA3MYH7BZNF211SQSTM1MAN2C1NM_006031MGC16597HSPA1AELL2CRNKL1IRF6PGDACO1TGFBISERPINE1FLJ10300DOCK5PPFIA1NOTCH3MGC24665FCGR2BKIAA0391PRDM8PHLDA2
Genes (16): IGF2R, PEG3, DLK1, MEST, KCNQ1, GRB10, SLC67A1, L3MBTL1, GNAS, CPA4, ZNF331, ATP10A, PLAGL1, PPP1R9A, PEG10, PHLDA2

Column: 1471-2156-11-25.nxml--Name
Genes (43): UBE2V1, TCF21, ITGB3, TGFBI, HSPA1A, SERPINE1, ELL2, MAN2C1, MEST, PHACTR2, PLAGL1, PRDM8, IRF6, TJP2, ACO1, NOTCH4, SQSTM1, DLK1, FMNL2, PPFIA1, SNAP29, SCARB1, PRORP, MYH7B, XRRA1, CAST, VPS11, CDK2AP1, PGD, ZNF211, PEG3, ZNF331, TCF20, DOCK5, NCOA3, FCGR2B, UBR7, TFRC, CRNKL1, PHLDA2, PEG10, NOTCH3, CD151

Column: 1471-2156-11-25-S1.XLS-Suppl_table_S1-List_of_SNPs_and_genes_tested_on_Sequenom_platform
Caption: The MassArray system (Sequenom, Inc.) was used to test **1**  Additional file 1Supplemental Table S1: List of SNPs and genes tested on Sequenom platform. Supplemental Table S2: List of SNPs and genes tested on Illumina platform. Supplemental Table S3: SNPs with an average intensity > 11.25 units  Click here for file
Genes (140): IMPACT, EMILIN3, SPARCL1, CCDC171, ADAR, PHLDA2, PEG3, HEY1, PTGFR, HK2, ADPGK, PSMB6, GATM, ZNF346, SGCD, ERCC5, COMT, RFX7, CPXM2, AMPD3, RNF220, CRYAA, HCLS1, BCL2L11, ILK, ATG16L1, GAPDH, KHK, COL1A2, TSSC4, INPP5F, DLK1, SSNA1, TGFBI, SNX19, ATP9B, SACS, TMEM259, MFGE8, CALCR, BSG, PRKAR2B, PRDM8, NUDCD1, ATP10A, CTSD, SLC40A1, CRYZ, NXPH1, POGK, SLC22A2, MYH7B, PEG10, PLB1, COQ7, PTPRB, ARHGAP28, SRP14, IL15, LEMD2, COASY, CERS4, H1-2, WNT2, CSGALNACT1, IGF2, RASGRF1, DDIT4L, CEP72, CAST, LCP1, TCF20, BMP6, TANGO2, CCNY, NUF2, FGB, YOD1, FMOD, ST8SIA4, MRPS34, SLC27A2, GUSB, SLC2A1, PIK3R1, JKAMP, DHCR7, ACOXL, SLC25A39, MTMR3, DISC1, HLA-DPA1, FMO4, PON2, KRT6C, CREBZF, TYW2, STOX1, PHF11, NR3C2, GNAI3, DOCK5, HES6, PGAP3, USP29, SLC22A3, DSEL, GPR158, COL18A1, AGPAT5, OSBP2, IL1RN, TSPAN4, DCHS1, CARD9, RAPGEF5, USB1, TF, TMEM176A, ANTXR2, PMEL, DDAH1, GRIA1, RARRES1, RFTN1, PLCL1, TSPYL4, NEDD9, SHROOM3, HLTF, ALDH1B1, EDNRA, IGFBP1, MBP, ACSS2, PPP1CB, FOSL2, CCDC86, DESI2, IRS2

Column: 1471-2156-11-25-S1.XLS-Suppl_table_S2-Unnamed_1
Genes (814): DCTD, DPYSL4, MRPL28, MCM9, STAT5A, GNG4, IREB2, CD83, NOTCH2, NEDD4, NPAS2, ID4, PTGS2, H1-2, WDR4, AIPL1, MRPS12, PEG3, CFTR, ITGB3, SYTL2, CPA4, PSCA, TF, ZNF230, PLSCR1, GPR63, CD151, IL5RA, HAVCR2, MYOM2, HIF3A, PIGF, FTSJ3, ATF3, IL6, MECP2, RRP7A, FCGR2B, CRYBB2, HLA-DQA1, TLR6, IL23R, IL10, HSF2BP, ATP9B, ANGPT2, ZNF85, CYP1A2, ATP5IF1, DOP1B, TOP2B, CYP1B1, CD44, CNTNAP1, PLCG1, NRIP1, ABCD4, EPAS1, TNF, LY86, NOTCH3, ZNF200, PDIA2, ANK1, MOCOS, GRIA1, PDXK, TLR3, PIK3R1, UGT2B7, C3, LEMD2, ATP5MK, NPAS1, CALCR, ADGRA3, APOL3, COPS7A, STAT3, ZNF557, ZIM3, ZC2HC1A, TH, FPR1, IFNGR1, REPS1, DHCR7, COMMD2, CFLAR, P2RY1, PHC1, ZNF493, DDHD1, NOL6, SPTA1, RDH5, CLN5, RPTOR, PKN1, IRAK1BP1, TLR4, NCOA5, BLOC1S2, ASS1, PHF19, OGDH, IRS2, FMNL2, POLR2L, SDR39U1, ZCCHC9, ASRGL1, BLK, NOP56, PIGT, IL4R, SIGIRR, GATAD2B, CDK2AP1, POGK, GNAS, XRRA1, AXIN1, L3MBTL1, YWHAB, IL17RB, PEX5, SDHAF3, VRK3, DTNA, ANGPTL4, HCFC1, HGF, F9, IL13, MASTL, CP, CYP1A1, STAT6, RDM1, BNIP3, TGFB2, SPG7, RARRES1, SOCS5, ZNF160, IRF1, YIPF5, KCNQ1, EGLN1, LY6G5C, GNB3, EPB42, RPL13, MTERF1, ORM1, UTP20, PEX6, LDHB, LCMT1, CTNS, HSPA1L, PPP1R12A, SLC16A7, SLC23A2, HLA-C, PROC, RNF135, ICAM1, SLC11A2, PRDM8, PIAS4, NR1I2, ADGRL3, ARNT2, PIP5K1A, ZNF587, NOTCH1, PLCL1, F5, PRF1, RAPGEFL1, IL12RB2, TLR1, SF1, DMXL1, MBL2, PKP4, ELAPOR1, SERF2, IL10RA, TLR9, FDX1, SLC37A1, SCLY, NUDCD1, ERCC2, RAB18, CDH11, PHYH, ZNF473, THAP6, ADRB1, ENO2, FOSB, CSTF3, TAPBP, HSD17B12, CYYR1, PRDM15, SLC6A2, CCP110, PKHD1L1, SELE, ACTR5, ZNF132, TCF20, SACS, RAB40B, POLR1H, MAP3K8, RPL28, HCLS1, CYP2A6, MAP3K2, EIF6, PGAP6, LDLR, ARHGAP4, IFT172, CD27, B3GLCT, TLR2, IL16, PRKAR2B, FANCA, ZNF331, FCGR2A, GATM, SLC9A1, MAP2K2, SPA17, AHNAK2, CSF3R, CAPZA1, PTCH1, MR1, ELL2, MED8, SQSTM1, SURF6, HMOX2, HIBCH, GTF2H3, NCBP1, ATP23, THBS1, GYPA, ZNF510, FKBP1A, ZNF30, TBCD, NOS1, UBE2V1, IL1B, CD59, EIPR1, SGCD, EDNRA, IL12RB1, ACCS, SP1, HEY2, WARS2, SMG7, CLEC2B, WBP1L, ADCY9, LY6D, ARHGAP12, TEF, PFKFB3, SNAP29, STAT5B, IL12B, MMP2, CSF1R, QRSL1, CX3CR1, DDAH2, SCARB2, ADM, WNT2, PANX1, CCR7, STEAP2, SCCPDH, ZNF213, C8A, RWDD3, TGFA, SHMT1, SOCS6, NUDT9, MTHFD1L, HIF1AN, CSTB, TANK, CAST, HLA-DOB, MMP24, POFUT3, TSPAN32, PNRC1, ERAP1, MYH7B, ABCB1, RAD18, GAS6, TOMM34, COL6A2, MAP3K9, PKLR, APOE, SOCS4, LDHA, HEY1, SARS2, ISCA1, CYP2C8, SLC2A14, POLR2J, TICAM2, PTGFR, GLT8D1, CCT8, ING4, IRF2, MRPL54, UROS, CWF19L2, NOS3, CITED2, TOP1MT, DISC1, MTRR, ABO, CERS4, VDAC2, TMEM131L, CPXM2, FUT1, ACO1, CSF1, GYPB, ABHD12, DEPP1, PPA2, MAN1A2, PRRG2, ZNF211, DDIT4, IRAK3, TRIT1, SOCS3, TOMM20, EPB41, INPP5F, RBMS2, HK2, TGFB1, SERPINB1, HLTF, NMRK1, NXPH3, TIRAP, MEST, TMEM50B, CXCR6, CRIPT, FMO4, PFKP, PIGP, CHORDC1, PTER, ZNF266, NOD1, IL1RN, OAS1, IKZF1, PM20D2, PECAM1, AP5Z1, UQCC1, CNN2, CYP2C19, NUDT2, CRYZ, PGAP3, ADM2, COQ7, SH3TC1, IL10RB, NAXE, GYPC, EMILIN3, DLK1, GGCX, SERPINC1, IL6R, RSPH1, RLN1, HEBP2, SCARB1, IRF6, DNAJC15, PDK2, USP36, MAPK1, DDX20, NMRAL1, IL1A, MRPL53, SOX7, NR3C2, NARF, ARSA, MET, PLAGL1, NDUFAF1, SERPINB2, IFIT5, OS9, CYP2C18, JAK2, TP53, NSA2, DDB2, RPS6KB2, FOXP2, CCND3, NECAB3, NUDT13, C8G, DHX34, AKAP10, CDIP1, CHUK, ISOC1, LST1, PATJ, PTGS1, ZRANB1, HSPBAP1, SLC2A1, PTPRB, PIAS3, TLR10, TACR1, CUL3, GSTT1, SH2B3, SESTD1, TRPM7, LINS1, NUP50, SELENOS, HEMK1, TMEM259, LSS, SYNGR3, UGT2B11, SLC40A1, TYK2, NOTCH4, PPP1R9A, CPEB4, TCF21, BCL2L11, USP29, ADRB2, VIM, POLR1A, UGT1A1, IFNLR1, GSTM2, RAD51, FLT1, ETAA1, ARNT, FBXO28, CTSH, DCLRE1B, PACSIN2, SORD, CPNE1, ST7L, SLC25A16, CD80, AMPD3, TAPBPL, NAA35, CDC50B, CYP2C9, KDR, CLIC1, SPTLC1, DTNB, TFRC, AIF1, CEACAM21, CARD8, ATF5, EPHX1, CCR4, IRF7, GOT2, ORMDL1, HAPLN3, NAAA, FOXA1, IMPACT, MALT1, FLOT2, ABHD16A, PGS1, SERPINB10, PHC2, PFKM, FOXO3, MSX2, FCGR3B, CBY1, SERPINE1, L2HGDH, TBC1D4, PEX14, CCHCR1, CDKN2B, CCDC171, NPRL3, ADSS2, ACOXL, TRAPPC4, GATA3, ROMO1, PON2, DIP2A, PIP5K1C, HCAR3, GUSB, MTMR3, TBX21, SLC4A1, JKAMP, PHACTR2, GSPT1, WWOX, IGF2R, HLA-DPA1, IRF4, PDLIM2, DDIT4L, GPR158, SYTL1, KLHDC4, METTL27, ZSWIM3, IRF3, LTB, CARD9, TMEM187, SLC2A3, DGKG, CATSPER2, TSGA10, NR1I3, CENPQ, OR2T1, RABIF, GCA, DOCK5, DLGAP4, IRAG1, PSMF1, CTSD, PRORP, CD36, VEGFA, SLC35B3, AP4M1, STAT2, MED29, LILRB4, NR4A3, CDKAL1, MRPS9, IL18, OPN5, IL15, CORO2A, C1QTNF3, SPTB, ARMC10, CAT, TTC3, SLC22A3, VTA1, MICA, CAV2, SLC16A3, G6PD, RASGRF1, NUF2, POLR3F, SLC67A1, CRNKL1, DDAH1, PASK, IL18R1, HABP4, CA12, APIP, VPS11, IMMT, GPI, SELP, TAB2, STK25, FLVCR1, BRWD1, ABHD6, C10orf90, ASXL1, TFB1M, SOD3, SSR2, OGFRL1, B4GALT4, OSBP2, EGLN2, IL2, ALDH1B1, ZNF264, PPP1CB, KRT6C, GPATCH2, PDHA1, NCOA3, C21orf91, NFKBIA, ATP10A, SIVA1, CALCOCO2, NAGPA, HASPIN, POLR2E, TRIM4, QTRT2, TJP2, CTBP1, GPATCH2L, SRP14, VKORC1, JAK1, NOS2, MRAS, CR1, CCNB1IP1, IFNGR2, P4HA1, FAM167A, CCNY, SCAMP5, KLF4, CD4, DNA2, UNC13B, HMOX1, ADAT1, PRRC2A, PAN2, EPO, F7, PPFIA1, VAV3, NCOA6, OGDHL, PFKL, CD79B, FOS, RGS2, CEP44, TMEM200A, CHRNE, HLA-DQA2, TGFBI, TRAP1, PHLDA2, NUDT8, ZNF268, HCRTR2, CA9, TCP10L, UBA52, CHI3L2, CDK5RAP2, EGLN3, SUPT3H, CYP21A2, DSEL, EDN1, MAP4K3, RANBP2, SRSF6, SLC25A13, MAN2C1, WSB1, FOXRED1, RAB31, BNIP3L, BIK, LGALS9, KCNS2, TAP2, CHURC1, F10, NOD2, VHL, ASPH, FOSL2, UBR7, DDX17, ZBTB14, UBE2G2, PGD, VCAM1, NEDD9, COL18A1, CALU, TSPYL4, ZNF597, TESPA1, SLC16A1, PPIL3, ARHGEF12, HIF1A, MYD88, PROS1, ZNF626, OSER1, UBE2L3, JAK3, MAML1, ZNF79, XDH, ALDH1A3, APOM, CCR6, SYNGR1, NPEPL1, GCFC2, NQO1, TRNT1, DGUOK, WDR36, ERMAP, HSPA1A, RPAP1, PIP4K2A, RAPGEF5, FUT2, GBP3, HERC2, NAPRT, ZDHHC5, ACO2, PLB1, ADGRE1, PIGC, RCN1, SDHA, CHCHD2, CCR1, CSF3, PEG10, EXOC5, GLUD1, SLC22A2, CCR8, DVL3, GNAI3, PDE7B, NDUFV3, ZMYM5, GRB10, FBXO36, MPPE1, SACM1L, SLC13A3, CTSS, PRDM16, TTN, RPL36AL, LTA, SNX11, MRPL43, ERAP2, ST8SIA5, KHK, MICB, LCP1, STYXL1

Column: 1471-2156-11-25-S1.XLS-Suppl_table_S3-SNPs_with_an_average_intensity_11_25_units
Genes (521): IL16, FLT1, DDAH2, POLR2J, CHRNE, MAN1A2, SP1, JAK1, LEMD2, TLR4, EGLN3, ADM, IRAK3, PGAP3, IL10RB, CTSS, ZNF79, HABP4, OSBP2, COL6A2, CRYBB2, ARHGEF12, NXPH3, F10, CRNKL1, PDLIM2, UBR7, COPS7A, ASXL1, ZNF331, LST1, DGKG, MTHFD1L, PRDM8, ZMYM5, NAGPA, WNT2, IREB2, TOMM20, RPL13, POLR1A, MMP2, IRF1, AKAP10, MRPL28, TBC1D4, CNTNAP1, CDKAL1, CSF1R, PAN2, MICB, NDUFAF1, TJP2, SLC13A3, TGFB1, ATF5, SURF6, TAB2, CRYZ, POLR2E, OSER1, GATAD2B, SLC6A2, PEG3, LCP1, DISC1, PTGS2, IMMT, IGF2R, COMMD2, GSTM2, TP53, RAPGEF5, PPFIA1, CAV2, WBP1L, VRK3, CRIPT, PTCH1, SRSF6, NOP56, PIGF, SOX7, CAST, MASTL, KDR, GPATCH2L, DMXL1, WARS2, HERC2, SHMT1, DVL3, NOS3, MRPL53, HMOX2, ID4, CTSD, UBA52, POLR3F, TRNT1, FCGR3B, BNIP3L, EDNRA, FOSB, SDHAF3, IRF7, CEP44, PFKM, SERPINE1, EPHX1, SLC40A1, GNAS, SIVA1, PPIL3, TGFBI, NOD1, TLR3, GLT8D1, RRP7A, POFUT3, CALU, CCP110, ZC2HC1A, CLIC1, MEST, CDK2AP1, PRDM15, TRIT1, COL18A1, ZNF264, NOTCH3, PFKL, REPS1, HIBCH, ZNF473, MAPK1, GPR158, MRAS, SPG7, ING4, ABCB1, PRRC2A, ARNT, ERCC2, CCT8, SACS, EMILIN3, KLHDC4, BCL2L11, LSS, IRF6, CD59, KLF4, VDAC2, ALDH1B1, PLB1, SLC2A1, STYXL1, PHC2, HSPA1L, PNRC1, PDK2, ASPH, CSTB, FMNL2, NOS2, SLC25A13, CAT, SLC9A1, L3MBTL1, RNF135, CD4, GSTT1, YWHAB, CYP2A6, STK25, VCAM1, TMEM259, GOT2, SLC16A1, NRIP1, PPA2, SLC11A2, MOCOS, PRKAR2B, TSPYL4, PECAM1, IFNGR1, DLK1, RPTOR, F5, POLR2L, PTGS1, SOCS5, ABCD4, SYTL2, PHF19, PRF1, ISCA1, HAVCR2, HSPBAP1, PANX1, SLC2A14, NCOA3, MAP4K3, EPB42, NOD2, VAV3, NAAA, FOSL2, RAB31, SH3TC1, CTSH, RWDD3, WDR4, RAPGEFL1, APIP, SLC2A3, PROS1, TRIM4, PGS1, RASGRF1, NOTCH4, TRAP1, NDUFV3, PHC1, CTNS, ELL2, ANGPTL4, EPAS1, HLA-C, RAD51, TCF21, LILRB4, NPAS2, SLC35B3, GBP3, UNC13B, PLCG1, FOXO3, CHURC1, RPL36AL, SERPINB2, THBS1, ADAT1, PHLDA2, ABHD16A, ADRB1, SSR2, ACO1, HGF, C1QTNF3, OS9, TAPBPL, NSA2, SESTD1, PGD, RBMS2, P2RY1, HMOX1, DLGAP4, NAXE, MR1, CNN2, PIK3R1, CHCHD2, CD44, TIRAP, SCARB2, VPS11, TYK2, UBE2G2, TMEM131L, PIAS4, GCFC2, CSF3R, LINS1, ZCCHC9, DDIT4, ORMDL1, TANK, C3, LDLR, ADRB2, TRPM7, AMPD3, PKP4, SDR39U1, ADGRA3, MAML1, MTRR, PSMF1, TCF20, STAT6, CBY1, STAT3, NUDT9, UBE2V1, RAB40B, SCARB1, PLAGL1, NFKBIA, TOP1MT, RCN1, UQCC1, TLR1, DCTD, JAK3, TMEM50B, HSD17B12, CDK5RAP2, XRRA1, SUPT3H, GLUD1, FCGR2B, EDN1, PIP4K2A, ARHGAP12, CDIP1, TBCD, PRORP, ADCY9, CD27, VHL, CCNY, NAA35, STAT2, SLC22A3, XDH, ICAM1, EIF6, CD151, PACSIN2, MTMR3, ZDHHC5, IRS2, OAS1, CITED2, CALCOCO2, HIF3A, TAPBP, PEX5, ZNF510, VIM, MAP2K2, SLC23A2, FPR1, PIGT, SLC16A7, DHCR7, PIP5K1C, FANCA, PON2, ROMO1, DDX17, NOTCH1, GSPT1, MET, NUDCD1, H1-2, GNAI3, ENO2, PPP1R9A, CYP21A2, CEACAM21, PDHA1, PHACTR2, CXCR6, CD36, HEMK1, CFLAR, PTPRB, VKORC1, DEPP1, C21orf91, MYD88, PPP1CB, ZNF132, TFRC, SLC25A16, JKAMP, PLCL1, ETAA1, ZNF160, MSX2, IRF2, PDXK, CCDC171, ZNF200, MAP3K8, ZNF266, PKN1, RPL28, SOCS6, EPB41, ADGRL3, PLSCR1, IFNGR2, CDH11, UBE2L3, SF1, SQSTM1, ARHGAP4, TAP2, ERAP2, DDHD1, FOS, SARS2, JAK2, MTERF1, ZNF587, HEY1, ABHD12, GATA3, MAP3K2, CPEB4, HSPA1A, FUT2, DOCK5, INPP5F, ABHD6, CARD8, SNAP29, NPEPL1, CWF19L2, FCGR2A, EGLN2, PEX14, GYPC, CR1, MED8, SDHA, DNAJC15, IL12RB1, IRF3, USP36, SCCPDH, ZNF211, ERMAP, MAN2C1, NMRK1, SPTB, ITGB3, MRPL43, NEDD4, HIF1A, GUSB, NCOA5, SOCS3, IL4R, SIGIRR, PIP5K1A, MYH7B, IRAG1, STAT5B, MICA, SELP, SERPINB1, CAPZA1, IL18R1, ZNF268, COQ7, GGCX, PEG10, SH2B3, POGK, ARSA, ANGPT2, IL12RB2, NCOA6, B4GALT4, DTNB, ZNF30, ALDH1A3, VEGFA, C8G, PATJ, RANBP2, DDX20, DHX34, IL1RN, BNIP3, CHORDC1, PSCA, PPP1R12A, SRP14, SNX11, MED29, HIF1AN, HEY2, CYP1B1, ATF3, DDAH1, NARF, RPAP1, ERAP1, TACR1, SOD3, SLC37A1, RAB18, FTSJ3, IL10RA, HCLS1, FLOT2, PFKFB3, NEDD9, ZRANB1, LDHA, PTGFR, ACO2, PM20D2, CCND3, TTN, CPNE1, FKBP1A, NAPRT, BRWD1, AP4M1, CCR7, PGAP6, CYYR1
